Gene lists read by software from the paper's tables and supplementary files (Rummagene). Names were converted to human gene symbols, whatever the organism studied; row order is not kept.

Genes (50): TLE5, SMAD2, MYC, IRF8, E2F1, TFEB, FLI1, STAT3, TRIM24, CHD7, BATF, SATB1, ZEB2, LRRFIP1, ZBTB14, SAP18, LEF1, FOXO1, ETS2, RUNX1, IRF4, MAX, ID2, STAT5A, IFI35, SMARCA4, EZH1, CBFB, NFKB1, YBX3, SP4, CREB1, EGR2, BCL11B, NCOA3, STAT6, HIF1A, STAT5B, PHF21A, RORC, FOXJ2, ETS1, RELA, TP53, NFIL3, RUNX2, E2F4, SP1, IRF3, JUN
Column: NIHMS442948-supplement-5.xls-Late-TF

Genes (923): SP4, IFNGR2, RCAN3, NUDT4, FAM111A, PLAAT3, PTPRS, GEMIN6, PGAP2, SESN3, CDK5R1, CDK6, TXNDC16, REEP1, RASGRP1, IL6ST, RUNX1, ANXA3, DHRS3, CASP3, SURF4, ZUP1, SAMHD1, PGS1, OXR1, SWAP70, SELENOW, PPT1, CASP1, SDCBP2, TAL2, PIMREG, P4HA2, CTLA4, SERTAD1, AHNAK, POU2AF1, TMEM71, TCF12, IL4R, SOCS3, TMEM184B, ULK2, LRRFIP1, SKAP2, RASSF1, LAMC1, KLF10, IRF2, NRP1, INHBA, TMEM70, ERMP1, PRICKLE1, GKAP1, ZDHHC20, BUB1, CYSLTR1, NSG2, EFEMP2, LRR1, FKBP1A, MPZL2, TIMM22, CLPB, HBEGF, RGS19, CHST15, AURKB, RASA3, GRN, CALCRL, N4BP1, ACVR2A, EEIG1, MGST3, SGK1, HINT3, TRMT10A, LGALS1, ITGB3BP, CDC26, PIP4K2A, RALB, ID3, NFKBIE, PTTG1IP, GNPDA1, ZFP36L2, ARMCX4, BID, CORO1B, TACC2, EHBP1L1, SLC15A3, SLC16A6, SAP30, PCBP4, NR4A2, ATP5IF1, TRAF1, TLE4, RCN1, ARSA, CERS4, MCL1, RBM10, NEK6, RBMX, PLXNC1, GMFG, CD38, SMAP2, STK39, STX7, XCL1, CCNH, TXNDC17, LMNA, EXT1, MBTD1, CCN1, TNFRSF18, IL1RN, ABCD3, SMARCA2, WDFY2, GATA3, CREB3L2, TAPBPL, TNFAIP8, CYP11A1, RORC, SLAMF7, FLOT2, SNX11, EPHX1, ERAP1, RNF26, SPIN4, DPP4, APOBEC1, PTER, CISH, TMX1, TMED10, MARCKSL1, HMGN3, SRPK2, TNFSF9, GBA1, PPP2R5A, FLT3LG, AP2S1, CYP1B1, ITGA3, GLIPR1, MBOAT1, CCR8, RABAC1, BLCAP, PDE8A, TSPAN3, CD200, TRAF6, ETS1, MLLT6, AMZ2, TEX2, EVI2A, SLC1A4, CLPP, SPINT2, PLEKHA2, NDUFS8, CD80, TRIM34, GMFB, RIOX2, PLSCR1, GCH1, EPSTI1, OXCT1, ADAM9, GJA1, ESPN, ZEB1, RRAS, PENK, NPC1, ST3GAL1, RPP14, LRRC8A, ENO3, CD274, LAD1, VAX2, HIPK2, IKZF4, DUSP6, GSTM1, SH3BGRL, EBI3, CXCL10, SS18, TMCO4, PYHIN1, ARID5A, VIM, WFS1, LAG3, FASLG, INTS6L, UBTD1, CSRP2, GALC, DNMT3A, DNAAF4, S100A10, S100A6, ORAI1, NR4A1, FAP, RGS2, CXCR5, SEMA7A, TNK2, CEP55, KIF3A, PTRH2, DGUOK, IRF8, SNX9, BAG3, CASTOR2, ITM2A, SLC2A1, ATP8A1, KAT6B, PPME1, PDZK1IP1, HDAC7, ADAM8, RELL1, FTH1, PLEKHO1, MYO6, RNF123, ZNF568, PKP3, TTC39C, IL2, BATF3, ETFB, ZNRF1, ANTXR2, EIF2AK2, NFU1, COQ3, SEPTIN9, PARP8, EHD4, CENPM, ACTN1, GRINA, COG6, CPOX, STX12, NINJ1, PTGER4, TK1, QSER1, NRARP, ALCAM, RETREG1, PKP4, TMEM176B, PLP2, INTS4, MRPL45, MYD88, SOCS2, PVR, LTB4R, YPEL5, REEP5, TPM1, GBP3, MAFF, PSMB8, NMT2, ST8SIA4, FOXP1, CREM, PHKB, PSMB10, HACD1, RRAD, SRGN, TNNI1, ZYX, IDH1, NRIP1, ABHD4, E2F8, IGF2BP3, TAPBP, STK38, ST14, DAP, IL3, IL2RB, GLRX, STARD10, WIPF1, SLC25A19, MBP, EGLN3, XRCC5, DNMT3B, PTPRF, RRM2, PTP4A1, RERE, FAS, RAB20, CD3G, IER3, RGS16, NCS1, SYTL3, IRAK1BP1, ANXA4, SMPDL3A, PLEC, ANGPTL2, PTS, FURIN, FLNB, CD86, NUBP2, ECHDC1, IFT57, RIPK2, PITPNC1, KRTCAP2, SDHD, KRAS, MAPKBP1, TRPV2, IFITM2, CCL1, SLAIN1, UBL7, CCS, CCL4, DDIT4, SH2D3C, APIP, SSBP1, MCOLN2, CLDND1, GADD45G, ERGIC1, IFNG, SLC16A3, TNFRSF9, TSPAN5, NIBAN1, LGMN, PIK3R1, DUSP1, RAB10, CRTAM, UBL4A, JMJD6, TNRC6B, RIPK1, ACP5, SACS, INPP4A, SP110, ICOS, PROCR, SLC66A3, APLP2, PSME1, SERPINC1, EIF4E3, KCTD12, SKI, CHM, CXCR3, HSD17B10, ACSL4, HOPX, IGFBP7, TOX, GALM, CCN4, SEC24D, CCL20, SERPINE1, PIM2, ACSF3, SFI1, KIFC3, CSF1, CRYBG3, FES, PRC1, SATB1, TRAF5, FBXO4, IRF4, CCL3, GIMAP7, PAK1IP1, KLF7, RCSD1, TK2, GATAD2B, PLXND1, ZBP1, GLOD4, TPST1, CCR4, TRAT1, GEM, NSF, WDR81, PRKCA, MIF4GD, CHCHD5, COX17, SLC43A3, ABCA1, TAX1BP3, GLIPR2, MRPL16, RAD51AP1, TXNL1, CD4, CCDC50, PDCD1LG2, FYB1, PIM1, GAS2, IFT74, ASXL1, SLC4A8, ECI2, BCAP29, CTNNA1, ZNRF2, ACO2, STAMBPL1, TMEM38B, DDR1, PLEKHF2, ARHGDIG, NCOA1, LBP, ABCG2, PLPP1, TIMP2, HERC4, CD24, TEX15, TNFRSF13B, PIWIL2, ARHGEF3, KIF4A, UTF1, TTC39B, LPIN2, CYB5A, LY6S, GBP6, DTWD1, TNFRSF13C, UBA1, ACVR1B, ERCC5, CD247, CDS2, SLC9B2, HMGCS1, PSMB9, GPR83, TMEM126A, BZW2, PSTPIP1, TSPAN6, ASNSD1, HIP1R, CAPN2, SYTL2, ELL2, SYP, TNRC6A, PYCR1, ESYT1, FUT7, TRIB2, NEFH, EMP3, CRMP1, STAT4, TSC22D1, RAD52, MGST2, IKBKE, PACSIN1, LTA, MAPRE2, GADD45A, ARRB1, FEZ2, KLRD1, STAT5B, PSME2, HEMK1, XDH, IL17A, IFI30, TWSG1, PXN, CENPN, CSF2, ARMCX2, PTPN1, TAP1, CXCR4, BCL2L11, IRF1, DUSP2, SPSB1, RIPK3, RDH11, MND1, TLR1, CCR5, SEMA4D, ITK, TRPS1, RILPL2, LY75, HIF1A, GOLM1, IL24, GPSM2, NMI, HLCS, GATM, LAP3, TGFBR1, CD160, EMP1, STC2, KIF3B, PLTP, KLF6, SCD, PTEN, CEMIP2, FUT8, CMTM7, NCF1, ZBTB32, DRAM2, SKIL, PLA2G12A, LIPG, SLCO3A1, BCL3, TIMM8B, METTL8, TSPAN13, UBE2E2, TNFAIP3, MLF1, BIRC2, RXRA, DCLK1, TGM2, ARHGAP12, IL12RB2, MAP4K3, SPP1, CNDP2, IQGAP2, LRRC59, ASAP1, LPXN, IL21, LYSMD2, CDC50A, LITAF, LGALS3, MYB, PRNP, FAM117B, ITPR1, RHOQ, MYO10, RAP2B, SSBP2, KLF9, ASTE1, ERC1, GALNT7, CLCF1, MAPK3, CADM1, FHL2, EZR, PTPRJ, IL2RA, ETFRF1, PDLIM5, SLC29A3, NAGK, ATE1, GCNT2, EOMES, GNA13, NFKBIZ, CTSW, CNOT6L, FOXO1, PHACTR2, ETV6, SHISA5, TRIB1, NIBAN2, LGALS7, PTPN6, CAPG, PIK3CA, DLGAP5, KIFAP3, NOTCH2, IL9, ACAD9, ELK3, APOOL, CD83, TM4SF5, ECI1, NEDD4, AGPAT3, AKAP12, TG, B4GALT1, IER5, TSPAN2, RORA, ID2, MICAL1, CD2, IL10, SLK, TIPARP, MAOA, LDHB, PDCD4, TLE5, POGLUT2, BMP2K, TSPO, PPIC, STAT3, HDDC2, TBX21, CHD7, CTTN, CD3D, PMEPA1, TRIM25, UBL3, DST, PLK2, WNK1, RBM43, CDK16, TIMP1, CDC25B, DHRS1, SLC37A1, GNB4, CCDC88C, GPR146, SH3KBP1, STAMBP, ANXA2, GBP2, RBPJ, LARP1B, DCXR, SERPINB9, TMEM42, SFMBT2, ACSL6, EVI2B, UBLCP1, NUPR1, RNF149, ADCY7, CXCL13, JARID2, ALPK2, AVPI1, GSN, CD28, LPP, ACSBG1, REL, SERPINE2, PXMP2, SEPTIN8, C1QTNF12, CD70, ASF1A, KLHL5, NDRG1, CRIP1, MARVELD1, UBIAD1, IVD, CTSL, IGFBP4, VRK2, SERPINF1, SIPA1L2, SH3BGRL3, CD5L, CASP6, TSC22D3, TMEM176A, BMPR1A, IRAG2, NUF2, NFE2L2, GYS1, CD27, MRPL35, AFG2A, PTPN18, HPCAL1, SMS, ME2, TNFRSF12A, MSL1, PLOD3, CD96, PHLPP1, LIF, ISG20, IL15RA, SCIN, SLC39A8, NR1I4, CTSZ, CCR6, SELENOP, ADH1A, ITGB1, ID1, ANGPTL4, UTRN, ACSL5, CSRP1, GPR65, PAN2, MTSS1, TEX264, MPHOSPH6, DECR1, SMARCAD1, CALM2, FLOT1, STAB1, ITIH5, CELA1, NAMPT, STK17B, SYT11, B4GALNT1, CLIC1, DAZAP2, PPP3CA, THAP4, SSX2IP, TSR2, CHST12, PTPRE, TMBIM4, ECM1, TXK, PDPN, EIF1AY, IRGM, ATM, TFB1M, ADAM10, PDE7A, PARP14, ADARB1, CPD, JUND, CD74, NHERF1, IFIH1, AQP3, TNFSF4, ANKRD44, FLNA, AAK1, TMED3, CASP4, CDC42EP3, JUN, EHD3, MMUT, KCTD14, PELI2, DCPS, CRABP2, XBP1, GAP43, NTS, PGGHG, PGRMC1, KCTD17, ELOVL6, KCTD10, NCKAP1, TNFSF8, RNASEL, FAABTP, EXTL3, RASSF2, SIDT1, TNIP2, NKG7, CRADD, PARP10, PLA1A, SYPL1, TRIM21, RNF19B, CELF2, DERA, SHROOM3, SMOX, SESN2, CTH, PADI2, TNFSF11, FRMD4B, CD9, JUNB, TEC, STAT2, SOCS1, CD81, TAF7, CD84, FNDC3A, SLC39A14, ST6GALNAC6, WWP1, S100A13, LSP1, RRAS2, CTSS, MRPL13, CEBPB, TES, CYTH3, DCK, STAT1, POU2F2, NUCB2, UBQLN1, RHBDF1, IL1R1, TUBB6, CITED2, ZDHHC2, CMTM6, CST7, NOC4L, MGLL, AHR, INPP1, LRBA, MXI1, SCOC, PICALM, ENAH, SAMSN1, GBE1, GPHN, PLOD2, PLAGL1, PSMA4, CD47, TNFRSF25, BCL6, SLA, ASS1, BATF, LMNB1, RNH1, ARHGAP18, UPP1, ANKMY2, VAV3, PERP, SIAH1, EDEM2
Column: NIHMS442948-supplement-5.xls-Late-Gene

Genes (11): C3, C7, BBS9, PLAC8, SUPT20H, C12orf57, C5, C6, C9, C4A, C2
Column: NIHMS442948-supplement-4.xls-Clusters-Cluster_ID; NIHMS442948-supplement-3.xls-Sheet1-Cluster_ID

Genes (1115): TIMM22, MAP3K8, PTPN6, GOLM1, NINJ1, ETV6, CXCR4, TCF12, RMDN3, TMEM109, CERS4, ATL3, CD83, NCS1, RASSF1, CCDC88C, EMP1, XCL1, TNFSF8, LRR1, CKLF, PTGR1, MBOAT1, LRRC59, JAK3, CTSZ, GUSB, CTSL, LY75, JUND, NFKBIZ, RAB18, SLK, AKAP12, CD74, STAMBP, TGM2, GBE1, GADD45G, LAP3, CORO1B, GPHN, TRIM25, BPGM, JUN, TFB1M, CDC25B, SYNGR2, TIMP2, TMED3, CYSLTR1, STK4, ACTN1, VAX2, ATP8A1, LAD1, PIM2, PLK2, TK1, AHR, TBX21, CENPN, APIP, TXK, KCTD17, VIM, SLC66A2, IL1RN, TNFRSF13B, TNRC6B, PTPRJ, CYFIP2, NOC4L, TMC6, PROCR, SLC25A30, GSTM1, SULT2B1, DUSP22, HIF1A, DUSP10, PARP10, ECI2, GBP3, QSER1, TRAF1, OAS2, SOCS1, IRAK1BP1, TTC39C, LIPA, LMNA, PSTPIP1, CLIC1, MAPK3, MGLL, NBN, MCOLN2, TNFRSF9, GATB, IFT57, PDE7A, PLA1A, GNB4, AP2S1, TAPBP, MYO6, ABCA1, UIMC1, IL24, CALM2, TNFAIP3, TSPAN5, PRDM1, TOR1AIP2, EDEM2, ZNRF2, PYCR1, ZBP1, GTF2IRD1, BCAP29, CCR4, SAP30, IRF8, LTA, CCN1, STX12, PRNP, SLCO3A1, TMEM184B, PLXND1, PHIP, CSF2, MARVELD1, KATNA1, PXN, RNF123, RNH1, ELOVL6, TSR2, UBLCP1, SSBP2, MARCKSL1, SERTAD1, BDH1, ST6GALNAC6, ACAT1, PITPNM1, TSPAN13, TRIB2, ELK3, EXT1, LPXN, TIMM8B, ADAM9, NDRG1, PIP4K2A, TM4SF5, TIPARP, UPP1, ELL2, KRTCAP2, CCR6, IFI35, ORAI1, LBP, SLC15A3, RAD51AP1, MAFF, MAOA, SFMBT2, KAT2B, HERC4, ADCY7, CDS2, ACSL6, PIMREG, INTS4, CTLA4, PLAAT3, CHCHD5, ST8SIA4, RIOX2, CTSW, RIPK3, CDYL, MTARC2, MPZL2, ESPN, SACK1G, NFE2L2, BATF3, MPHOSPH6, SSX2IP, ARHGDIG, CD24, UBE2E2, RAP1GDS1, RAPGEF6, WWP1, JMJD1C, LAMP2, TNNI1, SERPINE1, STK38, RASGRP1, DAZAP2, YPEL5, PDCD4, HPCAL1, ATM, ESYT1, SMC4, WIPF1, RNF19B, GRN, PERP, LRRFIP1, PTTG1IP, SEMA4A, PXMP2, CD200, CDK16, HMGCS1, PDZK1IP1, BIN1, RAB29, PGAP2, CD38, ACOT2, GM2A, CCR5, RGS2, MTA3, LGALS9, ARRB2, ICOS, TRIM34, CNDP2, HLCS, IFI30, ITGB1, CASP3, ECM1, ABCG2, TNK2, SLC39A1, SURF4, ITPR1, B4GALT1, BBX, RNF149, HOPX, SLC66A3, NTS, PVR, SLC2A1, XDH, CYP1B1, PARP12, SWAP70, TRAF5, ERCC5, SLC25A19, FLT3LG, GALM, CRTAM, GALNT7, DCLK1, DCK, TEX15, ZFP36L2, S100A13, RAB10, CAPNS1, TNFRSF13C, TRAT1, DLGAP5, RAP2B, UGDH, SOX4, STAT1, STAT5B, ETHE1, SP110, SLA, SLC43A3, PSMB9, NUDT4, TMX1, ASF1A, RILPL2, PLOD3, UTF1, BID, NOTCH2, IGF2BP3, KLHL5, MANF, DERA, NUF2, SEMA7A, RNF114, SEMA4D, ACSL4, GPX4, ABLIM1, PCBP4, SLAIN1, UBA1, DRAM2, TXNL1, MKNK2, LYSMD2, ZDHHC2, IL2RB, PGGHG, ASS1, WDFY2, TSPAN6, NR4A1, CEP55, ITGA3, PTPN1, SRGN, KIF4A, TRAM1, WNK1, TSC22D4, CD5L, ACO2, CREB3L2, CNOT6L, REEP1, IKZF4, ID1, SNX9, C1QTNF12, CDK6, FOXO1, S100A6, RNF26, FUT7, CENPM, AHCYL2, EIF2AK2, AVPI1, IFIT2, GALC, STAMBPL1, LTB4R, LDHB, GBP2, BCL3, CD9, DIP2B, NR4A2, DOCK9, NFU1, ANGPTL2, GLOD4, CASP8, PSMA7, MAP4K3, GAP43, IRF7, EXTL3, FES, MICAL1, DDR1, CRABP2, PTGER4, KLF9, FURIN, IQGAP2, IL15RA, FBXO4, RNASEL, PGS1, ZNF568, PIWIL2, ERC1, IL1R1, OGFR, PLPP1, RNFT1, IL2, FYB1, FASLG, RABAC1, IFITM2, S100A10, NEFH, ACAD8, ATMIN, DOP1B, ZEB1, PELI1, SELENOW, RGS16, MYD88, CTSS, CALCRL, RUNX1, XRCC5, GIMAP7, RHBDF1, ACSBG1, RETREG1, PSMG4, ALPK2, UBTD1, IFIT1, GBA1, IRF6, FLOT2, COTL1, ARSA, PIK3CA, ACVR1B, RCN1, ENO3, MCL1, ILF3, IL12RB2, CYB5A, CCNH, ASTE1, ARHGEF3, GJA1, MGST2, SYNE2, SLC39A8, SIDT1, SLC39A14, NMI, TES, LGALS7, SEC24D, PGRMC1, NPC1, UTRN, ID3, RBM43, CD70, GADD45A, PARP14, NEDD4, DCLRE1A, HEMK1, RALB, CD84, SAMHD1, RORC, ERMP1, MYO10, STAT2, BIRC2, CEBPB, GPSM2, EGLN3, ADARB1, DNAAF4, NUBP2, PACSIN1, SOCS3, DCXR, NCKAP1, CD47, KRAS, GNPDA1, PLEKHO1, CSRP1, ABCD3, NSF, GEMIN6, TNRC6A, GPR146, PHLDA1, CRIP1, STAB1, RXRA, PTEN, IL6ST, FHL2, HBEGF, AAK1, TMEM176B, TMEM70, ST14, PELI2, ANXA2, P4HA2, RHOQ, TNNT2, BCL2L11, PTRH2, ITGB3BP, CD247, MAP3K5, SSBP3, IL4R, RORA, FAM111A, RDH11, THAP4, NIPA2, ITK, RRAD, PSMB8, HK2, HDDC2, PSMB10, TRMT10A, LARP1B, GATM, TAL2, SPIN4, ISG20, STK17B, DHRS3, DTWD1, TPST1, PLAGL1, VAV3, SASH3, CRMP1, TEC, SMAD7, METTL8, CCL20, ARID5A, PHKB, BUB1, RBMX, PSME2, PPT1, RCAN3, ZNRF1, SGK1, EHBP1L1, DGUOK, LRIG1, STAT4, ANXA3, TRPV2, PTPRF, TLR1, INTS6L, UBQLN1, EOMES, SH3BGRL, IRF2, CCL4, PML, CD160, TLE5, RRAS2, RGS1, LGALS3BP, RGS19, REEP5, CCL3, RRM2, DNAJC15, MBP, CELF2, CD3D, SDHD, TSC22D1, IL17RA, BMP2K, DUSP16, SH2D3C, TEX264, RAB20, RIPK2, TXNDC17, CPOX, MFSD6, SLC1A4, IDI1, SIAH1, CLCF1, IGFBP4, BCL11B, ACAD9, LIPG, ADH1A, NSG2, MLLT6, VAV1, SESN2, ST3GAL1, CCDC117, STX7, IER3, SMS, TAPBPL, ETFB, FEZ2, TMED10, LPIN2, LGMN, TWSG1, ANGPTL4, TMEM126A, TRIB1, LRBA, E2F8, DAPP1, KLRD1, LAG3, DECR1, CST7, NDRG3, HOOK2, KIF3A, SPHK1, LITAF, ITIH5, PMEPA1, SH3BGRL3, SIPA1L2, CXCL10, PRICKLE1, SELENOP, ZFP36, DPCD, RPP14, GBP6, AFG2A, DUSP2, MYL12B, IL2RA, FNDC3A, SKIL, GMFG, MTSS1, CLPB, ETS1, NRIP1, GPR65, CLPP, MLF1, RALBP1, SHISA5, GNA13, TIAM1, PDPN, LY6S, MMD, ANKRD44, CTH, ACSF3, PLSCR1, UGCG, GKAP1, PDLIM5, TPM1, TMEM42, JUNB, CD86, CRADD, DPP4, CHST15, SKI, TNFSF9, WFS1, YWHAB, ETFRF1, SCD, TRIM21, GLRX, KCTD10, LRRC8A, PRC1, ANTXR2, IL10, GIMAP4, TLE4, H1-2, CXCR3, PIM1, FLNA, AGPAT3, LGALS3, FAP, COX17, SERPINB9, HVCN1, CYP11A1, BZW2, FAM117B, ARMCX4, MAPKBP1, PDE8A, IRAG2, S1PR4, SSBP1, HDAC7, IRGM, GCNT2, FKBP1A, ULK2, DZIP1, AGFG1, LGALS1, PLXNC1, FRMD4B, NEK4, TAX1BP3, TRAF6, TIPE1, ARHGEF10, GGT5, C2CD2L, CCN4, TNFRSF25, DUSP1, TNFSF11, IRF4, TMCO4, P2RY14, RASA3, CD27, MADD, HIP1R, SKAP2, EVI2B, AKNA, TBCB, AMZ2, NRP1, SMPDL3A, SATB1, PTP4A1, SLC4A8, SERPINC1, OXR1, TSPAN2, VMP1, EPHX1, KAT6B, NOTCH1, KLHDC2, RBPMS2, CREM, GAS2, MAPRE2, SDCBP2, PPP2R5A, JMJD6, PIK3R1, IVD, PYCARD, CCR8, OAS3, RCSD1, PENK, SYTL3, PICALM, GMFB, MRPL52, GRIPAP1, SLC16A3, SPP1, CAPG, CD28, SESN3, DUSP14, CADM1, STC2, IDH1, REL, PADI2, CD2, AURKB, UBXN2A, TAP1, CXCL13, MITD1, MND1, HK1, BMAL1, NMT2, MXI1, CELA1, MYB, CCL1, ARRB1, CCS, SERPINE2, TNFRSF12A, IL3, SMAP2, HIPK2, CD81, GCH1, ASXL1, KLF6, COG6, PSME1, HSD17B10, IL16, MIF4GD, HSD11B1, SLAMF7, N4BP1, KCTD12, CSRP2, LRRC8C, FLI1, PHLDB1, TSPAN3, TNIP2, ACSL5, ENAH, MCM4, GLIPR1, ACVR2A, FLOT1, TGFBR1, PTS, GCC1, OXCT1, WDR81, SIT1, CD8B, DERL1, CYTH1, PKP3, MRPL13, RERE, DST, ERGIC1, IFIH1, SAMSN1, ECHDC1, SHROOM3, RGS3, SPINT2, CRYBG3, TMEM176A, EVI2A, ECI1, TIMP1, CASTOR2, BAG3, ANXA4, IL17A, FLNB, ATP5IF1, PKP4, CD3G, AQP3, ZDHHC20, PLOD2, FAS, PRKCQ, RRAS, PTER, MBNL1, ITM2A, ALCAM, ANP32A, CEMIP2, TACC2, FAABTP, MRPL45, UBA7, SRPK2, SCIN, TXNDC16, FXYD5, HMGN3, JARID2, RAD52, ANKMY2, PHF13, IL9, KLF10, GYS1, CD274, CCDC50, CSF1, SH3KBP1, SS18, AREG, MSL1, SACS, CPD, IRF9, CMTM7, DHRS1, CTSB, CLDND1, PNPT1, CDC42EP3, EZR, BLCAP, UBL3, CDC50A, ME2, GEM, EBI3, ZFP1, CD4, DCPS, FAM76A, EHD3, RBPJ, STK39, SYTL2, TMEM71, KDM2B, PLP2, TNFSF4, TNFRSF18, CAPN2, PTPN18, ASNSD1, CYTH3, MRPL16, ZBTB32, FUT8, POU2F2, TAF7, CASP4, PHLPP1, MLEC, SERPINF1, TOX, EHD4, DAXX, DOCK2, MBTD1, PLTP, CD96, ERAP1, STAT3, DUSP6, TG, HIVEP1, TEX2, COQ3, SMOX, PYHIN1, PTPRS, RELL1, TMEM38B, DAP, HINT3, ATE1, IER5, SLC30A4, PAN2, POGLUT2, PLEKHA2, CD80, UBL7, PSMG1, TSPO, NKG7, SYT11, SYPL1, NIBAN2, CHD7, GATA3, IFNG, NUPR1, PLA2G12A, SFI1, NAGK, HACD1, PPP3CA, PRKCA, KCTD14, APLP2, INPP4A, ZUP1, LIF, GSN, APOBEC1, ATP10A, PARP8, FNBP1, LPP, TMBIM4, CTTN, SLC9B2, EPSTI1, SP4, BCL6, CRLF2, VRK2, NCOA1, TUBB6, CITED2, POU2AF1, PDGFB, NFKBIE, IFT74, CXCR5, EFEMP2, GLIPR2, UBIAD1, PPME1, COX20, CDK5R1, NAMPT, PLEC, FOXP1, SOCS2, UBL4A, PSMA4, STARD10, SMARCAD1, KIFAP3, NR1I4, DNMT3A, ID2, NIBAN1, EMP3, PTPRE, ABHD4, EEIG1, MGST3, KIFC3, ACP5, ADAM8, DNMT3B, IGFBP7, PPA1, CASP6, CMTM6, B4GALNT1, BIRC3, TSC22D3, LAMC1, GRINA, SIK1, XBP1, SCOC, PITPNC1, SPSB1, IRF1, NEK6, GATAD2B, RBM10, PPIC, IL21, RASSF2, FTH1, APOOL, AHNAK, CHMP1B, LYSMD3, RIPK1, ARHGAP12, EIF1AY, CHST12, LMNB1, INHBA, EMB, NHERF1, GPR83, LSP1, KLF7, CISH, ARMCX2, PDCD1LG2, PLEKHF2, BATF, ARHGAP18, EIF4E3, IFNGR2, SMARCA2, TRPS1, TK2, TXNRD1, SLC37A1, IKBKE, BMPR1A, RTP4, SLC29A3, NRARP, SLC16A6, ASAP1, TNFAIP8, KIF3B, CDC26, NCF1, CASP1, MMUT, NT5C3B, PARP9, SNX11, NDUFS8, ADAM10, NUCB2, CHM, INPP1, PHACTR2, MRPL35, SYP, TTC28, TTC39B, DDIT4, RANBP10, PAK1IP1, ICAM1, IZUMO1R, CTNNA1, ZYX
Column: NIHMS442948-supplement-3.xls-Sheet1-Gene

Paper: PMC3637864 (part 2 of 2)
